Paper: PMC9886283 (part 127 of 238)
Gene lists read by software from the paper's tables and supplementary files (Rummagene). Names were converted to human gene symbols, whatever the organism studied; row order is not kept.

Column: Table1.XLSX-target_module_dn_symbol-Unnamed_83
Caption: Click here for additional data file
Genes (2398): A2M AAAS AACS AAK1 AARS1 ABCB6 ABCC10 ABCC3 ABCC5 ABCD1 ABCE1 ABCF1 ABCF3 ABHD3 ABHD4 ABI2 ACAA2 ACADVL ACAN ACAT1 ACBD3 ACD ACOT7 ACOT8 ACOT9 ACOX3 ACTB ACTG2 ACTN1 ACTN3 ACVRL1 ACYP1 ACYP2 ADA2 ADAM11 ADAM15 ADAM17 ADAM23 ADAMDEC1 ADAMTS1 ADAMTS2 ADAMTS6 ADAMTSL4 ADCY3 ADCY7 ADGRB2 ADGRE5 ADGRL1 ADGRL3 ADGRL4 ADH5 ADI1 ADNP ADPGK AFF1 AFF4 AFG2B AFG3L2 AFTPH AGAP2 AGFG2 AGO2 AGPAT4 AGPAT5 AHCTF1 AHCY AHCYL2 AHSA1 AK2 AKAP7 AKAP8 AKR1A1 AKR7A2 AKT1 ALDH18A1 ALDH1A3 ALDH3A1 ALDH3B1 ALDH4A1 ALDH9A1 ALDOA ALG3 ALG6 ALG8 ALKBH1 ALOX12 ALOXE3 ALPL AMBRA1 AMOT AMPD2 ANAPC2 ANAPC5 ANGPT2 ANKRD12 ANKRD17 ANKRD27 ANKRD6 ANP32A ANP32B ANP32E ANPEP ANXA11 ANXA2 ANXA3 ANXA4 ANXA5 ANXA6 ANXA7 AOPEP AP2S1 AP3B2 AP3D1 AP3S1 AP4E1 AP4S1 APAF1 APC2 APEX1 APMAP APOBEC2 APOBEC3G APOL2 APPBP2 ARB2A ARC AREL1 ARF5 ARFGAP2 ARFIP2 ARHGAP1 ARHGAP17 ARHGAP19 ARHGAP25 ARHGAP35 ARHGAP44 ARHGAP45 ARHGDIA ARHGDIB ARHGEF1 ARHGEF10L ARHGEF15 ARHGEF26 ARID3A ARIH2 ARL15 ARL3 ARL4C ARL6IP1 ARL6IP4 ARMCX6 ARPC1B ARPC3 ARPC5L ARPP19 ASB1 ASCC1 ASCC3 ASF1B ASIC2 ASNSD1 ASPM ASPN ATF1 ATF4 ATF5 ATG5 ATMIN ATN1 ATP10D ATP13A2 ATP1A2 ATP1B3 ATP2B2 ATP2B3 ATP2B4 ATP5F1A ATP5F1B ATP5F1D ATP5F1E ATP5MC2 ATP5MC3 ATP5MJ ATP5PD ATP6V0E1 ATP6V0E2 ATP6V1C1 ATP6V1D ATP8A1 ATPAF2 ATXN2L AURKAIP1 AURKB AVL9 AVPR1A AXL AZGP1 B2M B3GALT4 B3GAT1 B3GAT3 B3GNT3 B4GALNT1 B4GALT3 BAAT BABAM1 BACE2 BACH1 BAD BAG2 BAG5 BAHD1 BARD1 BASP1 BAX BAZ1A BBC3 BBS9 BCAN BCKDK BCL11A BCL2L13 BCL2L2 BCL7B BCL7C BCLAF1 BDH1 BDH2 BEAN1 BECN1 BEGAIN BEND5 BET1L BGN BHLHE41 BHMT2 BICRAL BIN2 BIN3 BIRC5 BLM BLMH BLNK BMAL2 BMI1 BMP5 BMPR2 BMS1 BNC2 BNIP3 BOP1 BRD3 BRD8 BRD9 BRF2 BRPF1 BRSK2 BSN BST2 BTBD8 BTRC BUB1 BUB1B BUB3 BUD23 C10orf95 C11orf21 C11orf24 C1D C1QTNF1 C21orf91 C2CD2L C2CD5 C2orf72 CA6 CABP1 CACFD1 CACNA1C CACNA1H CACNA1I CACNG2 CACNG3 CACNG4 CACYBP CALCOCO1 CALU CALY CAMK1G CAMK2N1 CAMKV CAMSAP1 CAMSAP2 CANT1 CAP1 CAPG CAPN11 CAPN15 CAPN7 CAPNS1 CAPRIN1 CARD9 CARF CARHSP1 CARS2 CASC3 CASP1 CASP10 CASP3 CASQ2 CAV2 CBR1 CBX3 CBX4 CCDC57 CCDC59 CCDC85B CCDC92 CCIN CCL18 CCL5 CCN2 CCNB2 CCNI CCNT2 CCP110 CCPG1 CCRL2 CCT3 CCT6A CCT7 CCT8 CD151 CD160 CD163 CD19 CD200 CD27 CD320 CD37 CD3G CD40 CD44 CD47 CD53 CD81 CD83 CD84 CD9 CDC123 CDC20 CDC25A CDC25B CDC42EP3 CDC6 CDCA8 CDH16 CDH5 CDIP1 CDK11A CDK2AP1 CDK3 CDK4 CDK5RAP2 CDK8 CDKL1 CDKL2 CDKL3 CDKN2AIP CDKN3 CDO1 CDV3 CEBPB CELF3 CEMIP2 CENPA CENPF CENPN CENPU CEP164 CEP350 CEP55 CEP70 CERK CES2 CETN3 CFAP20 CFAP46 CFAP69 CHAF1B CHCHD2 CHEK2 CHERP CHGA CHMP1A CHMP4A CHMP6 CHPT1 CHRNA10 CHRNB1 CHST1 CHST10 CHSY1 CIB1 CIC CIDEA CIITA CIRBP CIRSR CKAP2 CKS1B CLCN6 CLDN1 CLDN18 CLDND1 CLEC11A CLEC1A CLEC2D CLEC4A CLIC4 CLIP3 CLK4 CLN8 CLPB CLPP CLPTM1 CLSTN1 CLTC CMC2 CMPK1 CMTM6 CMTR1 CNDP2 CNIH4 CNKSR1 CNN1 CNN3 CNNM2 CNPY2 CNR2 COA3 COIL COL13A1 COL15A1 COL4A6 COL5A1 COL6A3 COL9A2 COLGALT1 COLQ COPS6 COPS7B COPS8 COQ10B COQ2 COQ9 CORO1A COTL1 COX15 COX6B1 COX7A1 COX7B COX8A COXFA4 CPNE3 CPNE6 CPSF6 CPTP CRABP2 CRBN CRCP CREB3L2 CREBBP CRK CROCC CROT CRTC3 CRYM CRYZ CS CSF1 CSF2 CSGALNACT2 CSNK1E CSNK1G1 CSPG4 CSRP1 CSTF1 CSTPP1 CTBP1 CTDP1 CTDSP2 CTIF CTNNB1 CTNND1 CTPS1 CTR9 CTSA CTSF CTSO CUEDC2 CUL4A CUL4B CWH43 CX3CR1 CXCL1 CXCL12 CXCL8 CXCL9 CXXC1 CYBC1 CYC1 CYCS CYP20A1 CYP2J2 CYP2R1 CYP3A4 CYP7A1 CYTH2 CYTH3 CYTH4 CYTIP DAAM2 DAD1 DAG1 DAGLA DAP DARS2 DBF4 DBT DCAF1 DCAF4 DCK DCLK1 DCLRE1B DCPH1 DCTD DCTN3 DDOST DDT DDX18 DDX39A DDX43 DDX46 DDX47 DDX49 DDX54 DDX60 DECR2 DENND1B DENND3 DEPDC5 DERA DERL1 DFFA DFFB DGCR8 DGKG DHCR7 DHFR DHRS1 DHRS3 DHRS7B DHX15 DHX16 DIAPH2 DIPK1A DIPK2B DLD DLG2 DLG4 DLGAP1 DLGAP4 DLGAP5 DLST DMPK DMXL1 DNAH17 DNAH6 DNAI2 DNAJA3 DNAJB1 DNAJB14 DNAJB6 DNAJB9 DNAJC16 DNAJC8 DNM1 DNM1L DNM3 DNTTIP2 DOK2 DOK3 DOLK DOP1B DPM1 DPM2 DPP4 DRAP1 DRC9 DSCC1 DSG2 DTL DTX3 DTYMK DUOX2 DUSP11 DUSP12 DUSP14 DUSP26 DUSP3 DUSP4 DUSP5 DUSP7 DYNC2H1 DYNLL1 DYNLRB1 DYNLT3 E2F8 EBNA1BP2 EBP ECHDC1 ECHDC3 ECHS1 ECI2 EDN1 EEA1 EEF1A1 EEF1AKMT3 EEF1D EFCAB14 EFHD1 EFNA1 EFNB1 EGFR EHD1 EHD4 EIF2B1 EIF2S2 EIF3B EIF3F EIF3I EIF3K EIF3L EIF4B EIF4EBP1 EIF4G1 EIF4H EIF5 ELAVL2 ELF1 ELOC ELOVL1 ELOVL4 ELP1 ELP4 ELP5 ELSPBP1 EMC3 EMC6 EMC7 EMC8 EMC9 EMP3 ENDOG ENDOU ENGASE ENO1 ENOPH1 ENTPD1 ENTPD7 EPB41L1 EPHX1 EPM2A EPRS1 EPS15L1 EPS8 ERAP1 ERBB2 ERBB4 ERGIC2 ERGIC3 ERH ERLIN2 ERMP1 ERN1 ERO1A ERO1B ERP29 ESD ESM1 ESRP1 ESRRA ETF1 ETFB ETV6 EWSR1 EXO1 EXOC2 EXOSC7 EXOSC8 EXOSC9 EXT1 EZH1 EZH2 F8 FAAH FABP4 FAF1 FAM107A FAM131A FAM13B FAM216A FANCC FANCI FARSA FASN FASTK FASTKD3 FAU FAXDC2 FBXO2 FBXO46 FBXO5 FBXO7 FBXW2 FCER1G FCGBP FCHSD2 FCRL2 FDXR FEN1 FGFR2 FGL2 FHIP2B FHIT FHL2 FHOD1 FIBP FIG4 FKBP14 FKBP3 FKBP4 FLCN FLOT2 FLRT2 FMO2 FMR1 FOSL1 FOSL2 FOXC2 FOXD2 FOXF1 FOXJ3 FOXM1 FOXN1 FOXN2 FOXO1 FOXO3 FOXO4 FRMPD1 FST FSTL3 FTL FTSJ1 FXYD3 FZD10 FZD7 FZR1 G3BP1 G3BP2 G6PC3 GAA GABBR2 GABPB1 GABRA1 GABRB1 GABRE GABRG3 GADD45A GAL3ST4 GALE GAN GANAB GAS6 GATD3 GATM GBX2 GCC1 GCFC2 GCHFR GCK GCLM GDAP1 GDAP1L1 GDAP2 GDF15 GDI1 GDI2 GEMIN2 GEMIN4 GET1 GFPT1 GFPT2 GFUS GGH GGPS1 GGT5 GINS2 GJA1 GJA5 GJC1 GLB1L2 GLI3 GLIPR1 GM2A GMDS GMFG GMNN GMPPA GNAI2 GNAI3 GNAS GNAZ GNE GNG11 GNG13 GNG3 GNPAT GNPDA1 GOLGA1 GOLGA4 GOLGA8H GOLT1B GOSR2 GP5 GPALPP1 GPATCH3 GPBP1L1 GPC3 GPD1 GPI GPR161 GPR19 GPR39 GPR63 GPS1 GPSM3 GPT GPX1 GRAMD1C GRAMD2B GRAP GRAP2 GRB10 GRB2 GRB7 GRIK1 GRIK2 GRN GRPEL1 GRTP1 GRWD1 GSK3B GSS GSTA1 GSTK1 GSTP1 GSTZ1 GTF2E1 GTF2E2 GTF2F2 GTF3C2 GTPBP2 GTPBP4 GTPBP8 GTSE1 GUCY1B1 GZMM H1-2 H2AX H2AZ1 H2BC5 H2BC9 HACL2 HAND2 HAT1 HAUS4 HCCS HCFC2 HCN2 HDDC2 HDGF HEATR3 HEBP2 HECA HECTD3 HERC2 HES2 HEY2 HIC2 HIF3A HIGD2A HINFP HIPK2 HJURP HK3 HLA-DQA1 HLTF HMBS HMG20B HMGA1 HMGCS1 HMGN1 HMMR HNRNPA2B1 HNRNPC HNRNPD HNRNPF HNRNPU HOXA10 HOXA11 HOXA4 HOXA6 HOXB7 HOXC5 HPF1 HPRT1 HPS4 HPSE2 HRK HS2ST1 HS3ST2 HS6ST1 HSD17B11 HSD17B2 HSDL2 HSF2 HSP90B1 HSPA1A HSPA8 HSPB1 HSPB6 HSPBAP1 HSPD1 HSPE1 HTR1E HYI IARS2 IBTK ICAM2 ICE2 ICMT ID1 IDS IDUA IER3 IFNAR1 IFRD2 IFT122 IFT20 IFT46 IGBP1 IGF1R IGF2BP3 IGF2R IGFBP4 IGSF1 IKBKB IKZF3 IL16 IL18R1 IL32 IL36G IL36R IL6ST ILK IMMT IMP4 IMPA2 INA ING3 INPP1 INPP4A INPP5D INSM1 INTS14 INTS8 IPO13 IPO9 IQCB1 IQCE IQSEC1 IQSEC3 IRAK1 ISG20 ISOC1 IST1 ITGA7 ITGA9 ITGAL ITGAM ITGB1 ITGB2 ITGB3BP IZUMO4 JADE1 JADE2 JAK2 JAKMIP2 JCHAIN JMJD1C JPH2 JPT1 JTB JUN JUP KANSL2 KARS1 KAT7 KAT8 KATNB1 KATNIP KAZALD1 KBTBD4 KCNAB1 KCNIP1 KCNJ10 KCNJ2 KCNJ3 KCNK5 KCNQ2 KCTD15 KCTD9 KDELR2 KDM1A KDM2A KDM3A KDM6A KDM6B KDM7A KEAP1 KHDC4 KHDRBS3 KIAA0319 KIF11 KIF14 KIF18B KIF22 KIF23 KIF2C KIF3A KIF3B KIF3C KIF5B KIFC3 KIRREL1 KLF3 KLF8 KLHDC2 KLHDC3 KLK11 KLK7 KLRD1 KNTC1 KPNA2 KPNB1 KRIT1 KRR1 KRT18 KRT23 KRT31 KRT32 KRT6A KRT75 LAMP2 LANCL1 LARP1 LARP7 LASP1 LAT2 LBP LBR LCMT2 LCOR LCP1 LDAF1 LDB3 LDHB LDLR LEPR LEPROT LETMD1 LGALS1 LIF LIMA1 LIMCH1 LIN37 LIN7C LMAN2 LMNA LMNB1 LOX LPAR1 LPAR6 LPCAT4 LPGAT1 LPIN2 LPXN LRCH3 LRFN3 LRIG2 LRP1 LRP6 LRP8 LRPAP1 LRRC15 LRRC41 LSAMP LSM1 LSM2 LSM4 LSM5 LSP1 LTBP3 LUC7L3 LY6G6C LYL1 LYPLA1 LZTR1 LZTS1 MACROD1 MACROH2A2 MAD2L1 MAD2L1BP MAGEL2 MAGOH MAGOHB MALL MAML1 MAP1S MAP2 MAP2K2 MAP3K3 MAP3K4 MAP3K6 MAP3K7 MAP3K7CL MAP4K4 MAPK1IP1L MAPK3 MAPK8IP1 MAPK8IP2 MAPKAPK2 MARCKSL1 MAST2 MAT2A MATCAP2 MBNL1 MBOAT7 MBTD1 MBTPS1 MBTPS2 MC4R MCC MCCC1 MCCC2 MCM10 MCM3 MCM4 MCM5 MCM9 MCPH1 MCTS1 MDH1 MDH2 MDM4 ME1 ME3 MECP2 MED24 MED27 MED6 MELK MEST METAP1 METAP2 METRN METTL8 MEX3D MGAT2 MGAT3 MGLL MGST2 MICAL1 MICAL3 MICALL2 MIER2 MIF MINDY1 MIS12 MIS18A MKKS MKLN1 MKNK1 MKNK2 MKRN2 MLEC MLPH MLXIPL MMP12 MMP19 MMP24 MMP9 MOCS2 MON2 MPDU1 MPHOSPH9 MPP1 MPPE1 MPZL1 MROH7 MRPL11 MRPL12 MRPL16 MRPL17 MRPL19 MRPL20 MRPL22 MRPL23 MRPL39 MRPL42 MRPL57 MRPL58 MRPS12 MRPS15 MRPS2 MRPS27 MRPS28 MRPS30 MRPS31 MRPS33 MRPS35 MRPS7 MS4A2 MTERF4 MTFR1 MTHFD2 MTHFSD MTMR11 MTMR3 MTO1 MTRF1 MTSS2 MTX2 MXRA7 MXRA8 MYBL2 MYC MYCBP MYCBP2 MYH10 MYO16 MYO5C MYO6 MYO9B MZT2A NAA40 NAA50 NAALADL1 NABP2 NACA NACC2 NALF1 NAP1L4 NAT10 NAT9 NBEAL2 NBPF10 NCAPG NCAPG2 NCAPH NCBP2 NCF2 NCOR2 NCR3 NCSTN NDC80 NDP NDRG3 NDUFA1 NDUFA6 NDUFAF3 NDUFAF4 NDUFB1 NDUFB11 NDUFC1 NDUFS8 NECAB3 NEIL1 NEIL3 NEK1 NEK11 NEK2 NEK4 NELFCD NELFE NENF NETO2 NEU1 NFKBIA NFYB NGDN NHEJ1 NIBAN1 NIN NIPA2 NIPAL2 NIPSNAP1 NISCH NLRP2 NME4 NME7 NNAT NNMT NOCT NOL12 NOL6 NOLC1 NOP16 NOSIP NOX4 NPAS2 NPDC1 NPEPL1 NPLOC4 NPM1 NPM3 NPTN NQO1 NQO2 NR1H3 NR2F2 NRAS NRDC NREP NRG1 NRG2 NRXN2 NSA2 NSD3 NSL1 NSMF NT5DC2 NTAN1 NTHL1 NUBP2 NUCB2 NUDT1 NUDT4 NUP188 NUP214 NUP37 NUP62 NUP85 NUP93 NVL NXF1 NXPH3 OAS1 OCEL1 OFD1 OIP5 OLA1 OLIG2 OPCML ORAI3 OSBPL10 OSBPL11 OTUB2 OTULINL OVOL1 OXA1L OXLD1 OXSR1 P2RX1 P2RX5 P2RY1 P2RY14 P3H3 P3H4 P4HA2 PA2G4 PABPC4 PACC1 PAFAH1B1 PAFAH1B3 PAFAH2 PAICS PAK3 PAK4 PALLD PAPOLG PAPSS2 PARG PARP1 PARP11 PARP2 PARP3 PARP4 PARP6 PATZ1 PBK PBRM1 PCBD1 PCBP1 PCCB PCDH12 PCDHA9 PCGF2 PCID2 PCK1 PCMT1 PCNA PCNP PCSK1 PCSK1N PDCD11 PDCD5 PDCD6IP PDE1C PDE4B PDE5A PDE9A PDGFB PDGFRB PDHB PDIA4 PDLIM3 PDP1 PDPR PDS5A PDS5B PDYN PDZD2 PDZD7 PEBP1 PEF1 PEMT PEPD PEX14 PFAS PFKL PFN1 PGAP2 PGBD5 PGD PGF PGLS PGM1 PGPEP1 PGRMC1 PHB2 PHC1 PHF1 PHF2 PHGDH PHKA2 PHTF1 PI4K2A PIAS2 PIAS4 PIBF1 PICK1 PIERCE1 PIGH PIGK PIGO PIGQ PIK3C2A PIK3C2G PIK3C3 PIK3R5 PIN1 PIP5K1C PITPNA PITRM1 PKM PKN1 PKN2 PKNOX2 PKP3 PLA1A PLA2G4C PLA2G6 PLA2G7 PLA2R1 PLAT PLCB2 PLCG1 PLCH1 PLCH2 PLEKHA6 PLEKHH3 PLEKHM1 PLEKHO1 PLEKHO2 PLIN1 PLIN3 PLK1 PLOD3 PLPBP PLXNA1 PLXNB3 PMF1 PMM2 PMP22 PMPCA PNMA1 PNMA8A PNP PNPLA3 PNPO PODXL POFUT1 POGK POLD1 POLE2 POLE3 POLG2 POLI POLL POLQ POLR1D POLR2A POLR2D POLR2F POLR2G POLR2H POLR2I POLR2K POLR2L POLR3B POLR3D POMP POP4 POP7 POPDC2 PPARA PPCS PPFIA2 PPFIBP2 PPIA PPIB PPIE PPIH PPIP5K2 PPM1A PPM1F PPOX PPP1CA PPP1CB PPP1R14B PPP1R8 PPP2CA PPP2CB PPP2R2A PPP2R3C PPP2R5A PPP2R5B PPP3R1 PPP6C PRAMEF10 PRC1 PRDM1 PRDM2 PRDM4 PRDX1 PRDX6 PRELID3A PRELP PREP PRG4 PRIM1 PRKAA2 PRKAB2 PRKACA PRKACB PRKAR1B PRKCG PRKCI PRKCSH PRKDC PROS1 PRP4K PRPF19 PRPF31 PRPSAP1 PRRC2C PRSS16 PRUNE1 PRUNE2 PSG2 PSKH1 PSMA3 PSMA4 PSMB10 PSMB4 PSMB6 PSMB8 PSMC3IP PSMC4 PSMD1 PSMD11 PSMD14 PSMD4 PSMD9 PSME1 PSME2 PSME3 PSME4 PSMG1 PTBP1 PTCD1 PTER PTGDS PTGER2 PTGES2 PTGES3 PTGIR PTGIS PTK7 PTOV1 PTP4A3 PTPA PTPN11 PTPN12 PTPN13 PTPN22 PTPRA PTPRK PTPRR PTTG1 PTX3 PUF60 PUM2 PUM3 PUS1 PUS7L PWP1 PWP2 PXMP2 PYGB PYROXD1 QDPR QTRT1 R3HCC1 RAB11A RAB11FIP2 RAB14 RAB27A RAB36 RAB3GAP1 RAB4A RAB5IF RAB6A RABAC1 RABGAP1L RAD1 RAD21 RAD51AP1 RAD54B RAD9A RAE1 RALB RANBP17 RAPGEF3 RARRES2 RARS1 RASA1 RASGRF1 RASL12 RASSF2 RASSF8 RBBP4 RBBP7 RBBP8 RBM14 RBM15B RBM3 RBM34 RBM6 RCL1 RCN1 RCN2 RDH11 REC8 RECQL4 REEP5 RELA REPIN1 RER1 RERGL REST RETREG3 RFC2 RFC3 RFNG RFPL2 RGCC RGP1 RGS11 RGS16 RGS9 RHBDF1 RHCE RHOA RHOB RHOBTB1 RHOC RHOF RHOT1 RHOT2 RIBC2 RIC3 RIOK3 RIPK1 RIT1 RLIG1 RLN2 RNASE1 RNASE6 RNASEH1 RNASEH2A RND2 RND3 RNF114 RNF167 RNF170 RNF2 RNF31 RNF40 RNGTT RNMT ROBO1 ROR2 RPA1 RPA3 RPH3AL RPIA RPL11 RPL12 RPL13A RPL15 RPL17 RPL19 RPL23A RPL24 RPL26 RPL27 RPL29 RPL30 RPL35A RPL36 RPL36AL RPL37 RPL38 RPL41 RPLP0 RPLP2 RPN1 RPN2 RPP30 RPRM RPS12 RPS13 RPS14 RPS15A RPS16 RPS17 RPS23 RPS24 RPS25 RPS27L RPS29 RPS3 RPS3A RPS4Y1 RPS6KA1 RPSA RRAD RRAGB RRAGC RRAGD RRM1 RRP15 RRP1B RSBN1 RSPH14 RTCB RTF2 RTN2 RTN3 RTRAF RUNX1 RUVBL1 RUVBL2 RXRA RXYLT1 RYR2 S100A11 S100A14 S100A4 S100A5 S100A6 S100B S100PBP SACM1L SACS SAMD14 SAMD4B SAP30BP SBSPON SCAF4 SCAMP2 SCAMP3 SCAMP5 SCARF1 SCML1 SCML2 SCN2B SCN4A SCN8A SCUBE2 SDC1 SDF2L1 SDHAF1 SDHB SDHC SDR39U1 SEC11A SEC16A SEC23A SEC23IP SEC61A1 SEC61G SECISBP2L SEH1L SEMA5A SENP3 SEPHS1 SEPHS2 SERPINA7 SERPINB13 SERPINB6 SERPINB8 SERTAD3 SESN1 SET SETD4 SETD6 SFMBT1 SFPQ SFXN1 SFXN3 SGCD SGCE SGF29 SH3BGRL3 SH3TC2 SH3YL1 SHANK2 SHARPIN SHB SHISAL1 SHLD2 SHOC2 SHQ1 SIAH2 SIDT2 SIGLEC9 SIKE1 SIM1 SINHCAF SIRPA SIRT4 SIRT5 SIT1 SIVA1 SKA1 SKI SKIC2 SKIC8 SKP2 SLA SLAMF7 SLAMF8 SLC12A5 SLC19A2 SLC1A6 SLC20A1 SLC22A17 SLC22A3 SLC22A4 SLC24A3 SLC25A16 SLC25A20 SLC25A22 SLC25A4 SLC25A5 SLC27A6 SLC28A3 SLC2A11 SLC2A5 SLC2A6 SLC30A9 SLC34A2 SLC35B1 SLC35F2 SLC35H1 SLC37A4 SLC38A1 SLC38A10 SLC39A1 SLC3A2 SLC41A3 SLC48A1 SLC49A3 SLC4A1AP SLC4A3 SLC52A1 SLC61A1 SLC6A12 SLC7A11 SLC7A4 SLC8A1 SLC9A7 SLC9A8 SLCO1A2 SLIT1 SLIT2 SLITRK2 SMAD9 SMAGP SMARCA5 SMARCD2 SMARCE1 SMC1A SMC2 SMC4 SMCO4 SMG7 SMNDC1 SMPD2 SMURF2 SNAI2 SNAP29 SNED1 SNF8 SNPH SNRNP25 SNRNP35 SNRPB SNRPC SNRPE SNRPF SNW1 SNX10 SNX17 SNX2 SNX6 SORD SOWAHC SOX13 SOX18 SOX21 SOX4 SP140L SP2 SPAG5 SPAG7 SPARC SPAST SPATA20 SPC25 SPCS1 SPDL1 SPEG SPI1 SPIDR SPINT1 SPN SPOCK1 SPON2 SPP1 SPTAN1 SPTLC2 SREK1IP1 SRGAP2 SRGN SRP54 SRPK2 SRPRA SRPRB SRPX SRRD SRRT SRSF3 SRSF7 SSBP1 SSNA1 SSPN SSR1 SSR3 SSX2IP SSX7 ST14 ST3GAL1 STAG3 STAMBP STAP2 STARD5 STAT2 STAT4 STAT5A STAT5B STEAP3 STIM1 STK17B STK38L STK39 STK4 STMN1 STMN4 STOML2 STON1 STS STUB1 STXBP5L STYK1 SUCLG2 SUGCT SULF1 SUMO3 SUPT16H SUPT3H SUPT6H SUPV3L1 SUSD4 SUZ12 SYNCRIP SYNDIG1 SYNE3 SYNGR2 SYNGR3 SYNPO SYPL1 SYT5 TAB2 TACC3 TADA3 TAF4 TAF6L TAP2 TARBP1 TARS1 TAS2R16 TBC1D10B TBC1D16 TBC1D19 TBC1D22A TBC1D4 TBCA TBK1 TBL1X TBL2 TBR1 TBX1 TBX5 TCEA2 TCERG1 TCF3 TCF7L1 TCIRG1 TCN1 TCP1 TCP11L1 TCTN3 TDP1 TDP2 TEAD4 TECPR2 TEKT2 TENT4A TEP1 TERF2IP TES TESK1 TEX261 TFB2M TFCP2 TFDP1 TFDP2 TFRC TGFA TGFB2 TGFBRAP1 THBS2 THEM6 THEMIS2 THOC2 THOC7 THTPA TIAL1 TIE1 TIMCC TIMELESS TIMM13 TIMM23 TIMM8A TIMM9 TIMP1 TIMP2 TIMP3 TK1 TKT TLE1 TLE5 TLK2 TM2D3 TM4SF5 TM7SF2 TM9SF4 TMCC2 TMED1 TMED10 TMED2 TMED3 TMED9 TMEFF1 TMEM106C TMEM126B TMEM127 TMEM132A TMEM14A TMEM14B TMEM151B TMEM158 TMEM184C TMEM231 TMEM242 TMEM258 TMEM260 TMEM33 TMEM39A TMEM50A TMEM74B TMEM8B TMEM97 TMLHE TMPO TMSB10 TMX1 TMX4 TNFAIP8 TNFRSF10B TNFRSF21 TNFSF15 TNIP2 TNNI3 TNNT3 TNPO1 TNPO3 TNS3 TOM1 TOMM20 TOMM34 TOMM70 TOP2A TOPBP1 TP53BP2 TP53I11 TP73 TPD52L2 TPI1 TPM2 TPMT TPX2 TRA2B TRANK1 TRAP1 TRAPPC12 TRAPPC3 TRAPPC4 TRAPPC6A TREM2 TRHDE TRIAP1 TRIB1 TRIB3 TRIM2 TRIM23 TRIM26 TRIM28 TRIM32 TRIM44 TRIM66 TRIP13 TRMT1L TRMT2A TROAP TRPC6 TRPV2 TSKS TSLIG3A TSPAN14 TSPAN3 TSPAN4 TSPAN6 TSPO TSPYL5 TTC19 TTN TTYH1 TUBA1B TUBA4A TUBB TUBB3 TUBB6 TUBGCP3 TUFM TVP23B TWF1 TWF2 TXLNA TXN TXNDC15 TXNDC9 TXNL4A TXNRD1 TYMS TYRO3 U2AF2 UBA2 UBA5 UBAP1 UBE2B UBE2C UBE2G2 UBE2I UBE2S UBE2V2 UBE4A UBE4B UBFD1 UBL4A UBOX5 UBP1 UBQLN2 UBR2 UBXN4 UBXN6 UCHL3 UEVLD UGCG UGDH ULK2 UMPS UNC119B UNG UNKL UQCR10 UQCRFS1 URI1 UROS USP1 USP16 USP21 USP22 USP27X USP34 USP48 USP49 USP6NL USP7 USP8 UTP11 UTP14A UTP3 VAC14 VAMP1 VARS1 VAT1 VAV2 VCL VDAC1 VDAC2 VEGFA VEZF1 VHL VIPAS39 VPS13A VPS26A VPS28 VPS41 VSIG4 WAC WASHC4 WDHD1 WDR1 WDR12 WDR18 WDR19 WDR3 WDR41 WDR43 WFDC1 WHRN WNT6 WRAP73 WSB2 WWOX WWTR1 XBP1 XDH XPNPEP3 XPO1 XPO6 XPOT XRCC1 XYLT1 YARS1 YBX3 YEATS2 YIF1A YIPF5 YKT6 YME1L1 YPEL1 YPEL5 YRDC YWHAZ ZAP70 ZBP1 ZBTB32 ZBTB33 ZBTB39 ZC3H11A ZC3H3 ZCCHC8 ZFAND5 ZFAND6 ZFP36 ZFYVE9 ZIC1 ZKSCAN1 ZKSCAN4 ZKSCAN7 ZMPSTE24 ZMYM3 ZNF117 ZNF132 ZNF135 ZNF146 ZNF154 ZNF165 ZNF174 ZNF180 ZNF232 ZNF235 ZNF263 ZNF268 ZNF273 ZNF280D ZNF282 ZNF3 ZNF324 ZNF331 ZNF428 ZNF440 ZNF500 ZNF552 ZNF557 ZNF614 ZNF654 ZNF74 ZNF75D ZNF76 ZNF768 ZNF770 ZNF821 ZNF839 ZNF862 ZNHIT3 ZSCAN31 ZSCAN9 ZSWIM8 ZWILCH ZWINT
